Source: Rummagene, which extracts columns of genes from supplementary tables. Genes are given as human symbols even where the study used another organism, and not in the table's order.

Genes (641): GPR101, GABRA6, HOXD1, PAX9, GARIN5B, USH1G, PPP2R2C, LGI3, IGF2, DNAJC22, SPON1, LMO1, ERICH1, LMX1B, TRHDE, CBX4, RORB, SHMT2, SFTPC, FOXD1, HOXB2, INSM2, GDNF, SIM2, ONECUT3, TFAP2A, TRIM31, FOXD2, HOXA3, NR5A1, HMX2, EFNA2, RAMP2, FSTL4, FAM162B, DUOXA1, BTNL9, DRC5, ICAM4, PPP1R1B, GSC, MINAR1, EPS8L1, FOXA1, ARHGEF1, SALL1, TACR1, CRYBA2, PAX7, MEGF11, SRRM3, DLL1, FOXF1, JPH4, ASCL1, MMP25, FGF11, LHX8, FOXL2, ITPKA, RPP25, SYPL2, RFX4, INSRR, HOXD10, FGFR3, ERG, SIM1, CALCB, IVD, HOXD11, DLX2, HOXD13, STAC2, NKX2-4, ULBP1, BMP6, WNT10A, VWA5B2, TBX18, OLIG1, F12, CA7, HES5, ONECUT2, CDKN2A, SOX9, RET, SHISA3, ESYT3, DMRT3, KCNJ4, MECOM, HOXB7, TBX1, TMEM63C, AP1S1, SSTR2, EHBP1, GRIN2D, WNT2B, GRIN1, CACNG4, EPOP, DMRT1, POLA1, MYH11, FLI1, OTOP2, TBXT, SYT15, NTRK1, PROKR1, ALOX12B, HOXC8, SCAMP5, PTGER3, EXOC6, POMC, SNCB, CAV3, ABR, KIFC2, RCN1, NPAS1, IHH, SOX18, FIP1L1, SOX7, PAQR4, EN1, COX6B2, DMRT2, PTH1R, TAC1, RAB11FIP4, PAX2, TBX3, SRCIN1, DLL3, HS3ST3B1, PDE4A, HOXB9, C1QL4, GMDS, STAC3, WNT3, LINGO1, NEFH, DMRTA2, WNT10B, PLPP2, CRLF1, HPSE2, NXPH4, CACNB4, VAX1, HOXC6, ALX3, CDX2, MAST1, ESAM, GMPPA, TLX3, NOC2L, GATA2, CRHR2, FOXG1, TRIM36, MT1M, MLNR, SCN4B, SCAPER, SLC35D3, HSF4, KCNK3, HCN2, SLC4A11, HOOK2, DCHS2, SOX14, BUB3, KCNK9, EVX2, NOL3, VAT1L, MYL3, DBX1, SIX1, S1PR5, TRIM72, PAX3, WNT6, LGR5, GNAS, KISS1R, C14orf39, LHX5, CERKL, SHOX2, COXFA4L2, CBX8, POU3F3, ZACN, NKX1-2, HOXA10, HNF4G, PITX1, DDN, GATA6, NTNG2, ODAD3, B3GNT4, ZIC5, SLC6A4, ARID3C, IRX4, HAND2, ESRP1, SLC6A20, PDE4C, PRDM6, CAMK2N2, HOXB8, DLX4, IDUA, ADRB1, ICAM1, ZNF511, TMEM200C, CACNA1E, BHLHE22, HOXD3, EPHA6, WIF1, FOXI3, COCH, ALDH1A2, RTBDN, INPPL1, TMEM59L, FOXL2NB, LRRC10B, MAFA, TBX20, WNT7B, FOXB1, PAH, ZFHX4, NEUROD2, EMILIN2, FGF17, SLC9A2, ZIC4, BCL11B, FOXF2, WNT16, RNF220, VGF, C1QL3, LHX6, COL2A1, REEP1, PTGDR, NEUROG3, PSD, TRIM67, HES4, MSX2, CYP24A1, AMZ1, CD70, SYT7, GATA4, PALM3, RGMA, MEIS1, KCNG3, TUBB2B, DUSP9, SHISA7, TMEM102, NOTUM, OVOL2, EFNA3, FGF19, TDRD10, MMP9, ELOVL2, HOXD9, TBR1, DLX3, CNNM1, OSTM1, ELAVL3, FOXH1, EBF1, KCNK12, SLC17A7, PRDM16, CDK5R2, WNK4, HOXD8, COL27A1, HOXA13, SATB2, FAM163A, OTP, CCKBR, HOXD12, NKX2-6, VENTX, NEUROG2, KL, ATP1B2, GHSR, PRMT8, HOXB13, TMEM132B, BARHL2, CNTFR, KLHL35, SRP68, LRAT, HNF1B, EIF2B5, RNF39, BARHL1, TWIST1, VPS25, GDPD5, DPYSL2, ATF3, NEFL, SIX2, HOXA9, CALCA, DPYSL4, DHH, TBX15, LTK, CRHR1, HTR1B, EMX2, ZFP64, PCGF1, RAPGEF4, CYP26A1, TRH, KIT, OSR1, LTBP4, MNX1, CNPY1, CYP27B1, ALX1, TLX1, ATP6V1C2, GRM4, INS-IGF2, LVRN, HOXA11, GJA3, PDX1, SHE, SIX3, PSMG4, B4GALNT1, NPTX1, YIF1A, GABRB2, GALR2, TAFA2, ONECUT1, KLRG2, PAQR9, ZBTB7C, PRDM12, KDELR1, GAD2, ISM2, DLX6, KIRREL2, FEZF1, DLL4, FNDC1, NKX6-1, TFAP2C, CCNA1, HBM, BARX2, EIF4E1B, BAIAP3, NR2E1, FGF5, RAX, NEURL1, BDNF, NR5A2, SMUG1, VSX1, NPBWR1, STK3, ELFN2, GRIK5, NMU, FGF9, GRID1, MYO3A, WNT3A, GPR4, ICAM5, HOXC10, PRKCG, NKX2-2, KCNN1, WNT4, TROAP, KCNH2, CASZ1, GPR88, TBX4, ZNF512B, OVOL1, GFRA2, LHX2, BAHD1, RSPO3, FOXD3, LEF1, STMN2, HOXC11, FLT3, BARX1, ESR1, HS6ST3, ALX4, C1QL1, KCNA1, SP8, GBX2, HOXC5, C2CD4B, AATF, HOXC9, EVX1, LEMD1, RGL3, GBX1, HES2, FEZF2, RGS20, VAX2, C19orf25, HLX, DOC2A, CFAP61, HOXC12, GALNT14, NTF3, CCNO, MTA3, EGFLAM, RTN4RL1, LBX2, TACSTD2, THPO, LRRC43, MYRIP, LHX4, DRD1, PKMYT1, CA4, ADGRD2, HOXA5, NKX2-5, PITX2, SLITRK5, ERBB4, DRD4, GAD1, CFAP65, ISL2, KREMEN2, NAE1, CNIH3, TBX2, SLC8A2, ALKAL2, ZIC1, GJB2, DNAI3, SOX21, TAL1, SCNN1G, NGEF, SYT6, ARHGEF7, PDE1C, OPLAH, SLC9A3, CDCP1, NPR1, FOXQ1, NR2F1, SLC30A3, FDXR, GRIN3B, CDH22, EGR2, FOXB2, MSC, UFSP1, CHRM1, PNMA2, DPYSL5, PYDC1, RIPK3, HRK, PCDH17, ATP1A3, TP73, NR2F2, SP6, COMMD3, POU4F1, TLX2, IL17REL, OTX2, TCF21, TMEM163, SV2B, DUOX2, FLT4, CRTAC1, KANK3, EMX1, EBF2, NKX3-2, DLX1, PLXNA4, LRP1, RIPK4, GATA5, HS3ST1, NKX2-3, EN2, CBX2, CNR1, INA, PAQR5, HRH3, RSRC1, INSM1, OLIG3, DDX31, BTN1A1, RASGRF1, OSR2, ARFGEF3, SYT2, GSX2, PTHLH, SYNGR3, LHX1, GPR158, ULBP2, SFRP5, PLCB2, RHBDL3, RPRM, LRRC7, DLX5, ATOH1, CFAP77, ADCY4, TOX2, PCDH1, NPM3, ZIC2, PPP1R16A, ADGRB1, ANKRD34B, LRFN2, SOX2, CYS1, NRARP, PRDM13, SP9, SELENOV, SIX6, SOX17, NGFR, CLDN5, NPPC, OCA2, ESPN, FLT1, CITED1, POM121L2, NKAIN4, PHOX2A, KLF14, CPXM1, MT1A, NEFM, PROK2, HOXB3, OTX1, MATCAP1, SCN5A, CDH23, FGF8, VSTM2B, ROR2, ADCYAP1, SOX6, TCHH, KCNG1, NKX2-1, ECE2, MCTP1, PAK6, POU3F1, SYT10, LRP2, FAM181B, PCDH8, GREM1, POU3F2, DKK2, PAX6, KIF26A, ARID3A, ZDHHC22, AMN, SCRT1, CHRND, KLHDC8A, FOXE1, KCNK10
Column: srep37393-s5.xlsx-All-Unnamed_36
Caption: Supplementary Table 6

Genes (617): SNCB, KIRREL2, TLX3, RIPK3, NR2F2, DLX1, LVRN, EIF2B5, ATOH1, OPLAH, ATP1B2, MT1A, TLX2, LBX2, SYPL2, NPPC, LEMD1, TACSTD2, HS3ST3B1, TCHH, PITX2, ZIC1, SYT6, INSM2, POU3F1, SP6, RNF220, HNF4G, B4GALNT1, GJA3, NKX1-2, TBR1, CYP26A1, VSTM2B, SLC8A2, HOXB7, LRAT, SLC17A7, TRHDE, LMX1B, HOXB13, SLC6A4, SHMT2, HOXB8, FGF9, FGFR3, TP73, CPXM1, NXPH4, HPSE2, GABRA6, FOXQ1, STMN2, DLL4, CLDN5, LGI3, NTF3, WNT10B, ADCY4, NPAS1, CRHR1, NOTUM, GPR88, ICAM5, EMILIN2, MSX2, WNT4, TMEM163, ASCL1, C14orf39, KREMEN2, GARIN5B, PAX3, TAC1, RET, WNT3A, TAL1, FEZF1, GPR101, DLL3, BUB3, S1PR5, ESYT3, ULBP2, DHH, THPO, STAC2, ECE2, WNT16, ITPKA, HOOK2, LEF1, GSC, RTBDN, SYT7, COL27A1, F12, B3GNT4, STK3, PITX1, NKX2-6, VWA5B2, FGF11, ESR1, NGFR, CNPY1, LRRC10B, GBX1, TFAP2A, ADGRB1, VAX2, AP1S1, CHRND, EVX2, FLT3, HCN2, CALCA, WNT7B, MAST1, ROR2, TWIST1, TDRD10, OSR1, PROK2, GPR158, TRIM72, CRLF1, OSTM1, SYT10, INSM1, TLX1, NR2F1, C1QL3, GALNT14, NPTX1, USH1G, SIX3, PAX7, SRP68, PDE4A, SOX9, PLCB2, PPP2R2C, KCNG1, TMEM132B, WNT10A, TMEM102, KANK3, TCF21, LMO1, CNNM1, CYP24A1, FAM181B, PRDM13, FLT1, ARID3A, DLX2, SMUG1, SIX1, SP9, NEUROG2, MMP9, GJB2, DMRT2, WNT3, PRDM16, TBX3, HOXB9, HOXD11, SLC9A2, PCDH17, MATCAP1, HOXD13, EXOC6, LRP2, DUOX2, MINAR1, OVOL1, GDNF, TFAP2C, LHX4, GAD2, VSX1, PTH1R, GAD1, NOC2L, SIX6, BARHL1, SLC6A20, GBX2, ELOVL2, PRDM12, CACNA1E, RGMA, RPRM, HAND2, CDH23, CRHR2, VGF, SCNN1G, ALOX12B, TBX20, SOX18, PCGF1, HS3ST1, CRTAC1, MAFA, KCNH2, PLXNA4, NTNG2, C1QL4, GSX2, CCNO, FOXG1, DMRT3, ALDH1A2, WIF1, CCNA1, PAX6, DLX6, KCNK9, OVOL2, KISS1R, PDE4C, HS6ST3, TRIM31, VAT1L, RFX4, CBX2, PRKCG, EPHA6, PAX2, ADCYAP1, GDPD5, POMC, PAH, PAQR4, TRIM36, SRRM3, CITED1, PAQR9, COCH, DPYSL2, COMMD3, VAX1, WNT2B, LHX2, DKK2, CD70, INS-IGF2, SALL1, CNIH3, STAC3, DNAJC22, COXFA4L2, TMEM59L, IL17REL, MCTP1, ONECUT1, ESAM, PSD, GPR4, FEZF2, SIM2, ZBTB7C, UFSP1, BARX1, DLX3, RAPGEF4, BTN1A1, TBX4, MNX1, PCDH1, RNF39, POU3F2, ALKAL2, NR2E1, ICAM4, POLA1, EN1, NEFH, PRDM6, LTBP4, PHOX2A, IVD, HOXC9, FAM162B, LHX5, CYP27B1, MEGF11, RHBDL3, OTOP2, IRX4, PROKR1, SLC4A11, ALX3, MLNR, CFAP61, HOXA3, NR5A2, ALX1, CA4, DPYSL5, TRH, DUSP9, HOXB3, KLHL35, CDK5R2, SLC9A3, FLT4, FOXA1, FNDC1, NGEF, CDCP1, PPP1R16A, EIF4E1B, SP8, TBX2, CCKBR, FGF17, FOXD3, TOX2, HRK, CBX4, FGF5, ARHGEF7, SFRP5, FOXB2, KCNN1, RGL3, DCHS2, TUBB2B, FLI1, IGF2, RORB, AMN, PNMA2, NRARP, BARHL2, HMX2, GRIK5, LRRC7, OSR2, ZIC2, ONECUT3, PYDC1, NEURL1, CASZ1, ERICH1, ZNF512B, C2CD4B, HOXC5, OLIG3, ADGRD2, HRH3, NPM3, ERBB4, RASGRF1, OCA2, KIT, YIF1A, GFRA2, FOXD1, ULBP1, NMU, PTHLH, GRIN1, DLX4, HLX, ERG, MYO3A, SCAPER, SHISA7, PSMG4, PAQR5, SCN4B, SCAMP5, ZACN, CYS1, ZFP64, PTGER3, ARFGEF3, PKMYT1, DMRTA2, ANKRD34B, RCN1, HOXC12, INSRR, EN2, ZDHHC22, NOL3, SOX2, BARX2, ALX4, LGR5, PALM3, HOXA10, SOX21, FOXB1, MEIS1, NEUROD2, MTA3, VPS25, CFAP65, MYH11, CACNB4, CDH22, NKX6-1, ICAM1, NKX2-3, KCNK12, IHH, HES4, IDUA, FSTL4, ATP1A3, PLPP2, HOXB2, MSC, ESPN, ELAVL3, FOXH1, COX6B2, NKX2-2, SOX6, HOXD12, TMEM63C, HOXC10, FGF8, NEUROG3, DRC5, DDN, POM121L2, CERKL, WNT6, KCNJ4, GMDS, ADRB1, ONECUT2, GALR2, FOXL2NB, MYRIP, NKX2-1, FOXF2, VENTX, ZIC4, HOXD9, HOXA9, SHOX2, TBX1, ZIC5, LTK, SLC30A3, FIP1L1, KCNK3, LRRC43, GRM4, OTP, EBF2, TBX18, PRMT8, SATB2, HES5, FOXI3, GMPPA, SOX17, CDKN2A, CACNG4, NR5A1, BTNL9, LHX8, HES2, NKX2-5, FOXL2, GATA2, KCNA1, ELFN2, MT1M, HOXD1, LRP1, HOXA11, BMP6, TROAP, BAHD1, NKAIN4, HOXC8, EHBP1, EMX1, KLRG2, FOXF1, EVX1, HOXD3, NKX2-4, DDX31, DOC2A, LINGO1, PDX1, EFNA2, KDELR1, GNAS, GRID1, PCDH8, DPYSL4, ABR, OTX2, ARID3C, HOXC6, GRIN2D, SOX14, FAM163A, CRYBA2, NPR1, SYT2, RIPK4, TBX15, MECOM, DRD1, HOXC11, C19orf25, KIFC2, LRFN2, RTN4RL1, ATF3, HSF4, LHX6, WNK4, RAX, CBX8, CAMK2N2, PPP1R1B, GREM1, SSTR2, CDX2, SYNGR3, DNAI3, MMP25, ESRP1, CNR1, HOXA5, SV2B, FGF19, KL, SHE, ATP6V1C2, KLHDC8A, CALCB, EGFLAM, ZFHX4, KIF26A, HOXD10, C1QL1, DMRT1, DUOXA1, DLL1, FOXE1, INA, RSPO3, EBF1, RSRC1, PDE1C, BCL11B, NEFM, HOXA13, TMEM200C, HOXD8, NKX3-2, GATA5, HBM, ODAD3, DRD4, CHRM1, ISM2, MYL3, TRIM67, RAMP2, CA7, GATA4, CAV3, EGR2, PAX9, DLX5, FDXR, SIX2, TAFA2, SYT15, FOXD2, GATA6, EFNA4-EFNA3, OTX1, LORICRIN, EPS8L1, ISL2, SELENOV, EMX2, CFAP77, NAE1, POU4F1, SFTPC, RGS20, CNTFR, KCNG3, ZNF511, PTGDR, NTRK1, JPH4, DBX1, KCNK10, SCN5A, SLC35D3, SIM1, COL2A1, SLITRK5, AMZ1, RPP25, GHSR, TBXT, POU3F3
Column: srep37393-s5.xlsx-All-Unnamed_37
Caption: Supplementary Table 6

Genes (33): ADRA1D, CD8A, GDPD5, GFRA2, HBM, KLHL14, EOMES, CDH23, CRTAC1, PITPNM3, RBP7, POU2F2, PLCB2, SPATC1, TLX1, GDF7, SCNN1G, BTNL9, BLK, S1PR5, STAC3, PAX5, NKX2-5, EMILIN2, MCOLN2, BEND4, NR5A1, PTGDR, MMP25, ZIC2, ARHGEF1, TDRD10, FLI1
Column: srep37393-s5.xlsx-All-Unnamed_39; srep37393-s5.xlsx-All-Unnamed_40
Caption: Supplementary Table 6

Genes (151): SCNN1G, FGF11, WNT6, OVOL1, VAT1L, KCNH3, NPTX1, ESYT3, PTHLH, ICAM5, NHLH2, HMX2, WNT3A, GATA6, COL27A1, HPSE2, GDF6, INS-IGF2, EVX1, SOX17, HOXA5, ATF3, HOXD9, DOC2B, ODAD3, NEURL1, LTBP4, NR2F1, PROK2, KCNK3, GSX2, TBX18, HS3ST3B1, SOX2, IRX5, PYDC1, CRHR2, CHRM1, RGMA, BMI1, PHOX2A, KCTD8, CPXM1, TBX20, TMEM132B, PTGDR, ITPKA, SRRM3, NEFH, HAND2, ICAM4, PVALB, LRP2, AVPR1A, TACR1, PAPLN, GABRB1, DLX3, TBX3, SLC35D3, PDGFRA, BMP1, BHLHE22, ZIC1, IGSF9B, PAX7, SOX6, LGR5, CACNG4, PAK6, GPR153, POM121L2, OSR1, FAM120B, PITX2, PANK4, BAHD1, CABP1, HSD17B12, KLHDC8A, INSRR, TBR1, HAPLN2, SYT2, TAL1, PTH1R, KCNC3, ATP6V1C2, PROX1, ISM2, NTNG2, ESPN, FLT3, BEGAIN, EIF4E1B, OSTM1, CYP24A1, PAX6, DUSP9, FGF19, TP73, NPAS3, GAD2, DRD1, NMU, RNF39, LEMD1, FLT4, FGF9, CAV3, RBM20, CRHR1, NEFL, CDH22, CALY, NR2F2, COCH, MSX2, NR1H2, NKX1-2, ATP1A3, ABR, CDCP1, PRPH, EBF4, FOXC1, POMC, SAMD11, POLA1, GDNF, GATA2, BMP3, DLX5, CYP26C1, SLC17A7, BMP4, TCF21, SFRP1, SFTPC, TMEM102, GRID1, HOXD10, HAND1, LRRC43, GABRA4, KCNA1, EBF1, HMX3, WNT4, CACNB4, CYP7B1
Column: srep37393-s5.xlsx-All-Unnamed_41
Caption: Supplementary Table 6

Genes (606): SFRP1, PDGFA, RBM20, LTBP4, DMRT3, SOX18, HOXB7, GRIN3B, INSM2, SYPL2, FAM162B, CDC37, KLHDC8A, HOXD8, KCNJ12, DPYSL2, ELMOD1, INHBB, GDF6, ZFHX4, KCNK12, DRD4, EBF4, HS3ST3B1, NPR1, CYP27B1, NR1H2, RELN, HOXC12, ZIC5, EFHD1, CDKN2A, JPH4, HOXD3, RCN1, OSR2, PDGFRA, BARHL2, GRIN2C, LGR5, OLIG3, FOXA1, WNT7B, OVOL1, SIX1, CDCP1, SIX2, HOXB8, WNT9B, HOOK2, ATP1B2, PAX6, GMDS, EMILIN2, GPR88, KCNH3, TMEFF2, EBF1, TAFA2, PDX1, EMX2, EPHA6, CBX2, SYT2, PALM3, AATF, COL27A1, HOXA13, ARHGEF1, DLX1, GABRA4, KIFC2, UNC5A, PHOX2A, GMPPA, NPAS1, FGF19, SOX7, PRKCG, BMP4, SLC9A3, TTLL8, VWA5B2, CPLX1, NR2E1, IDUA, PRDM6, BEGAIN, APC2, LEMD1, SP6, HS3ST1, OSTM1, GDNF, SLC17A7, FEV, TBX3, LGI3, FOXQ1, SNAPC2, OLIG1, HOXA7, CACNG4, HAPLN2, TWIST1, ITPKA, GRK6, POU2F2, FGF17, CERKL, ELOVL2, VPS25, MEGF11, HOXD12, TRH, POU3F2, COMP, ISM2, TBX1, AMZ1, KCNG3, STAC2, LRRC26, OCA2, TRHDE, CHD5, EFNA2, SOX17, KCNS3, ZFP64, UNCX, CDH22, CBX8, SV2C, INSM1, GATA6, DPYSL4, PCDH17, CCK, ANAPC2, REEP1, ALX3, ZNF653, EVX1, EIF2B5, DOC2A, INSRR, NPM3, HOXB13, EXOC7, NPTX1, PKMYT1, TMEM151A, SOX2, SMUG1, MYH11, OTP, BEND4, WNT6, RSPO3, DMRTA2, HCN2, TRIM67, IRX4, SLC4A10, KCNK3, TBX2, LBX2, ICAM1, EMX1, ELFN2, GARIN5B, CRTAC1, PRDM12, CLIC6, SCN5A, VAT1L, LHX2, LRFN2, S1PR5, ADRB1, NEUROG2, MAST1, PRDM13, PRSS16, FOXP2, DUSP9, LHX6, NR2F1, PAQR5, DUSP4, LRRC7, ECE2, NPAS3, GAD2, NPBWR1, SOX6, GRID1, TMEM200C, LVRN, INS-IGF2, PTH1R, KISS1R, TMEM102, FLT3, SV2B, GATA3, THPO, EOMES, ADCY5, BARHL1, POU3F1, ARFGEF3, LINGO1, NTN1, PROK2, SLC8A2, ALDH1A3, DOC2B, HOXD9, GPR158, FGF9, FOXH1, SYT7, GALR1, ABCG4, PLXNA4, RASGRF1, LINGO3, EVX2, KCNK9, FOXE1, SPATC1, GATA2, MCOLN2, SLITRK3, EN2, CNTFR, PITPNM3, RPRML, ZNF511, SP5, ZIC2, GSX2, CABP1, HPSE2, RHBDL3, GFRA2, HMX2, SCAMP5, CFAP77, NEUROD2, KLRG2, PTHLH, GLB1L3, ICAM5, WIF1, CPNE5, TCF21, CYP7B1, TBX20, SLC26A5, HRK, POU4F1, FAM120B, SP9, B4GALNT1, RIPK3, BARX1, EGR4, BMI1, PSMG4, C1QL4, RIPK4, FOXF1, CHRM1, COL2A1, POLA1, NR2F2, CHRNB1, SHOX2, ESRP1, FEZF2, ISL2, EXD3, SHE, AP1S1, EGFLAM, RTN4RL2, MECOM, NRN1, VSX1, HMX3, NDRG4, ARID3A, CROCC, GPR153, NKX3-2, PPP1R16A, FAM163A, DRD1, KCNG1, SRCIN1, PITX1, KLHL14, GRIN2A, WNT4, TBXT, HOXC9, CRHR1, WNT2B, LRP2, TACSTD2, FOXD1, NEFH, CDK5R2, BAHD1, RET, ALOX15, ELAVL3, GJB2, KIT, BMP1, LRFN5, F12, DNAJC22, PROX1, WNT16, AVPR1A, RGS20, PYDC1, DDX31, ERG, TBR1, PCGF1, MYRIP, KLHL35, CALY, TACR1, NKX2-5, GJA3, HAND1, ADRA1D, SLC6A20, HOXA9, ADRA2A, POM121L2, KCNA2, ABCB5, HOXD10, CPXM1, IVD, NEFM, DLL3, HOXB5, PCDH1, HSF4, PPP1R14C, ESYT3, DCHS2, SLC10A4, ONECUT2, GDF7, ULBP1, CPEB1, CCKBR, ATP6V1C2, PRPH, C1QL1, USH1G, NR5A1, KCNK10, HOXD13, PCP4L1, LRRC10B, TAL1, SLC30A3, SCRT2, FGF8, WNT11, CYP26A1, DUOX2, KCTD8, NMU, DMRT2, RNF39, TRADD, NKX6-1, HLX, ODAD3, HOXB6, SCN4B, RPL22, WNT10A, POU3F3, ERBB4, OVOL2, ALDH1A2, FOXB2, SAMD11, HOXD11, GALR2, GRIN1, PAX7, ZBTB7C, FEZF1, MSX1, SFRP5, CRYBA2, HSD17B12, HOXB2, MEIS2, HOXC5, FOXF2, ATOH1, CAV3, DUOXA2, GDPD5, B3GNT4, GBX2, HOXA10, DEGS2, LEF1, PRDM16, COCH, DRC5, COXFA4L2, KCNA1, SHISA7, RGMA, MCOLN3, HNF4G, CRHR2, IGSF9B, HOXB4, NOC2L, TROAP, CYP24A1, GSC, YIF1A, SLC35D3, SCRT1, MYO3A, CNR1, VGF, PVALB, COL23A1, SALL1, RPRM, ATP8A2, TP73, INPPL1, ABR, MKX, MAPT, KIF26A, CBX4, UFSP1, GABRB1, FOXB1, TRIM36, BMP6, FAM181B, RAB11FIP4, HOXA5, C14orf39, KCNC3, ESPN, BHLHE22, EXOC6, GAD1, NOTUM, PDE1C, CASZ1, ZNF536, HOXC6, MATCAP1, SCAPER, TMEM132E, HS6ST3, SLC9A2, RAX, NGFR, SYT15, BMP3, RAPGEF4, FGF11, CDH23, CA4, BTN1A1, DLX2, NTNG2, NKX2-3, SCNN1G, LRRC43, PAPLN, KCNH2, NHLH2, LHX4, GAS2L1, POMC, VAX1, GATA5, FOXL2NB, HRH3, PAX2, CACNB4, ZIC1, ICAM4, EFNA3, PNMA2, SFTPC, DLX5, SIM2, CFAP92, WNT10B, CAMK2N2, TBX18, NTF3, CYP26B1, C19orf25, ZAR1, MMP9, BAIAP3, BDNF, DRGX, BUB3, PANK4, TMEM132B, EBF2, TMEM63C, GABRB2, FOXC1, NTRK1, CFAP61, OPLAH, MSX2, SOX14, PSD, CYP26C1, HES4, EPS8L1, SATB2, PTGER3, PAH, MNX1, MMP25, LHX1, SHMT2, ATP1A3, PAQR4, MEIS1, SSTR2, PITX2, EIF4E1B, ROR2, LMX1B, FBXL8, CNNM1, ZDHHC22, FLT4, SIX3, PTGDR, OTX1, KDELR1, FOXG1, DUOXA1, NKX1-2, TBX4, FOXD3, ULBP2, ANKRD34B, ARX, TRIM31, SYT10, DLX3, RNF220, CHRD, SIM1, NEURL1, TLX1, OSR1, FOXL2, SRRM3, HAND2, CFAP65, VAX2, PDE4A, TNFRSF11A, GRIK5, EPOP, ADGRD2, CYS1, GATA4, ATF3, ARHGEF7, HOXB3, GRM4, HOXB9, HTR1B, TMEM59L, SLC4A11, WNT3A, SPON1, HOXC11, IRX5
Column: srep37393-s5.xlsx-All-Unnamed_42
Caption: Supplementary Table 6

Genes (450): EGFLAM, KCNJ12, ZFP64, HOXB2, HOXA13, BUB3, FOXB2, SLITRK3, MYH11, GRIN2A, PRDM12, RELN, INPPL1, SOX14, REEP1, MATCAP1, PAX2, ELMOD1, CHD5, DOC2A, HOXA10, NTN1, PCGF1, GRIK5, HOXD3, WNT9B, EVX2, HS3ST1, ALX3, RASGRF1, ARFGEF3, HRK, CBX2, ULBP2, FGF8, VWA5B2, RTN4RL2, SCN4B, ADRA2A, ANKRD34B, EPS8L1, SALL1, NOC2L, MEGF11, AMZ1, PDX1, DDX31, DPYSL2, ZFHX4, GATA5, DMRTA2, CCKBR, MECOM, PPP1R16A, SLC4A10, NR5A1, THPO, GALR2, CDK5R2, COL23A1, FOXG1, NEFM, KCNS3, OTX1, TBX1, GJB2, CPLX1, ARID3A, BAIAP3, OTP, HOXB7, TROAP, CNNM1, PWWP3A, USH1G, NEUROD2, EGR4, GLB1L3, NKX3-2, GATA3, PTGER3, PAH, GALR1, LMX1B, RPRM, CNTFR, ATP1B2, CRYBA2, RGS20, MAST1, STAC2, KCNK9, TMEM63C, ARHGEF7, RSPO3, FOXH1, AP1S1, KLHL14, NKX6-1, GMDS, BARHL1, KIT, FOXA1, SHE, APC2, GRIN3B, SOX18, GATA4, EFNA2, OSR2, KCNG3, CDH23, NTF3, FAM162B, SLC30A3, PCDH1, NPR1, S1PR5, TNFRSF11A, RAX, ELOVL2, ARX, C1QL4, KCNG1, CHRNB1, ADRB1, NPAS1, EN2, PRDM13, EMX2, PRSS16, KCNH2, RPL22, SPATC1, SNAPC2, KCNK10, SIM2, ATOH1, NGFR, SLC9A3, DEGS2, TBXT, FEZF2, EFHD1, GARIN5B, ELAVL3, GRK6, LEF1, LINGO3, PRDM6, TAFA2, TRHDE, ZIC2, LRRC7, HOXB8, HOXB13, LRFN2, NEUROG2, SV2C, CYP26A1, SYT7, DLX1, HOXC9, FOXQ1, GRM4, OPLAH, CYP27B1, HOXA9, PKMYT1, VSX1, WNT16, PNMA2, ERBB4, HS6ST3, CCK, KLRG2, MMP25, KCNK12, SLC8A2, SV2B, B3GNT4, TBX2, ISL2, CFAP92, SIM1, HRH3, HCN2, LHX2, FOXL2, SYPL2, ZAR1, ALDH1A3, FOXP2, FOXB1, BARX1, DUSP4, EOMES, TLX1, KCNA2, FOXF1, EIF2B5, HOXD12, PCP4L1, C1QL1, HOXD8, PAQR4, HOXC5, ALDH1A2, POU3F2, PSMG4, SCAPER, IRX4, EXD3, HTR1B, VAX2, MYO3A, TACSTD2, ZIC5, MNX1, MEIS1, COL2A1, B4GALNT1, SLC10A4, SLC26A5, ADGRD2, SP9, DCHS2, FGF17, VGF, WNT2B, CLIC6, CBX4, WIF1, SYT10, KIFC2, HLX, CBX8, PALM3, GPR158, TTLL8, NTRK1, MEIS2, DRGX, JPH4, HOXB6, LRFN5, POU2F2, HOXD11, CDC37, HOXB9, SCAMP5, NPM3, SIX3, ROR2, RPRML, ADRA1D, IVD, TMEM200C, MYRIP, HSF4, CPEB1, EFNA4-EFNA3, EXOC6, NOTUM, SMUG1, GJA3, GRIN1, GDPD5, SYT15, CYS1, HOXC11, HOXB3, BARHL2, BTN1A1, GFRA2, ALOX15, TMEM151A, OVOL2, HOXD13, FOXD3, TMEM132E, INSM2, ATP8A2, VAX1, ULBP1, EBF2, NR2E1, FAM181B, PDGFA, BEND4, PSD, DRD4, MSX1, HES4, ICAM1, BDNF, CFAP65, ADCY5, ABCB5, NDRG4, PDE1C, LRRC10B, YIF1A, LHX6, LINGO1, SHISA7, PITPNM3, GAS2L1, UFSP1, CERKL, COXFA4L2, DMRT2, SCN5A, INSM1, CPNE5, CNR1, ELFN2, FEV, HOXB5, SLC9A2, NRN1, SATB2, DLX2, DRC5, WNT11, GBX2, TRIM36, WNT10A, CAMK2N2, RET, CROCC, INHBB, PRDM16, ZNF511, NKX2-5, MMP9, EMILIN2, CYP26B1, MKX, ONECUT2, WNT7B, SIX2, RHBDL3, LVRN, OLIG1, POU3F3, MCOLN3, IDUA, TBX4, ARHGEF1, EMX1, CDKN2A, FEZF1, FOXF2, DNAJC22, POU4F1, SFRP5, SCRT2, COMP, CRTAC1, LGI3, SHMT2, SLC6A20, KLHL35, TMEFF2, FOXD1, RNF220, RIPK4, TMEM59L, PAQR5, SP5, TRIM31, HNF4G, RAPGEF4, CFAP77, ABCG4, DUOXA2, ZNF653, UNC5A, OLIG3, DUOXA1, TRH, ZNF536, GSC, ECE2, FOXE1, SP6, EXOC7, KDELR1, GMPPA, MAPT, CHRD, CASZ1, F12, HOXC12, HOOK2, SLC4A11, EPHA6, TRIM67, RAB11FIP4, PPP1R14C, OCA2, FAM163A, NKX2-3, DUOX2, ANAPC2, GAD1, PITX1, HOXA7, HOXC6, TRADD, GPR88, PLXNA4, GDF7, CFAP61, ZDHHC22, RIPK3, UNCX, POU3F1, PRKCG, C14orf39, BMP6, SHOX2, GRIN2C, ESRP1, LRRC26, SSTR2, DLL3, FBXL8, RCN1, DMRT3, ZBTB7C, PDE4A, TWIST1, HOXB4, LHX4, FOXL2NB, LBX2, SIX1, DPYSL4, GABRB2, KIF26A, KISS1R, PCDH17, C19orf25, MCOLN2, CA4, VPS25, ERG, WNT10B
Column: srep37393-s5.xlsx-All-Unnamed_43
Caption: Supplementary Table 6

Genes (78): TCEA2, MYO5B, GDF6, VWA5B2, MYO3A, ADRB1, ESR1, RIPK3, EBF3, NDRG4, TRHDE, FIGLA, EFHD1, FGF9, EFNA2, CYP26B1, NEURL1, KCNK12, CNNM1, MMP25, NEFH, HBM, NR1H2, TRIM36, ACHE, KL, BMP6, FOXA1, KCNG3, LRRC26, LGI3, ROBO3, CRTAC1, ZNF512B, NKX2-2, INSM1, RTBDN, CCNA1, ERBB4, HOXB2, KCNA2, B4GALNT1, PANK4, NGFR, ASCL1, NEUROG3, CLIC6, ADGRB1, KCNN1, ZFHX4, TLX2, CHRM1, RET, COL25A1, NEFL, LMO1, EHBP1, TOX2, SYT2, GAS2L1, OSTM1, RBP7, SOX17, SLC32A1, PVALB, RSPO3, TUBB2B, STMN2, MUC12, KCNK10, VSX2, ALK, NRARP, KANK3, GHSR, ATP1A3, ATOH1, CCK
Column: srep37393-s5.xlsx-All-Unnamed_44
Caption: Supplementary Table 6

Genes (460): PROKR1, DLX4, NOTUM, LTBP4, MSX2, ACHE, ONECUT2, PITX1, EFNA3, DMRT3, HS6ST3, DMRTA2, FIP1L1, FEZF1, WNT16, GALR2, SYT2, HLX, NKX2-3, FGF17, RCN1, SFRP5, EVX1, CLDN5, PAQR5, NTN1, SHISA3, JPH4, FLT3, PLPP2, KCNG3, CCNO, GHSR, CHRM4, REEP1, DNER, CYP26A1, CBLN1, LRRC7, NR1H2, SCNN1G, UNC5A, CRTAC1, HAND1, SOX9, DLX5, SLC26A4, SLC17A7, SP5, INS-IGF2, HOXB3, SPON1, RBM20, KIFC2, ISM1, CACNG4, NEUROG3, ICAM5, ZBTB7C, HOXA3, C1QL1, BEND4, PCP4L1, FGF8, LBX2, INA, CASZ1, RNF220, CBX4, CPXM1, EFNA2, FSTL4, CA7, CELF4, CACNA1E, CNR1, PKMYT1, GNAS, HOXB13, PAQR4, FOXA1, SLC35D3, ERBB4, SOX17, SIX1, MMP9, CYP26B1, GAS2L1, FAM181B, SFTPC, KL, AP1S1, C14orf39, CHMP6, CDH23, GDPD5, GPR4, ARHGEF7, BARX2, ESR1, GRIN2A, WT1, KISS1R, ROBO3, OXTR, PAH, SYPL2, TAFA2, GARIN5B, TRHDE, EPHA6, FOXP2, CHRM1, S1PR5, ECE2, TROAP, TBX3, SLC30A3, APC2, PCGF1, NDRG4, CROCC, CFAP92, RPRM, NPPC, DLL3, TWIST1, RSPO3, ALKAL1, RSRC1, DDX31, BLK, HOXB6, NEFM, PROX1, ABCB5, KCNN1, MEGF11, GRM8, TBX20, GRIN3B, BMP3, LTK, HOXB8, ELFN2, BCL11B, TFAP2A, MNX1, MYO5B, SLC8A2, HSF4, MMP25, CNGA3, PRDM12, PALM3, ZIC2, BMP4, LGR5, KANK3, SIM2, SYT7, CHD5, KIT, SHOX2, POU3F3, DDN, GSC, FAM163A, SLC10A4, HOXD13, FOXQ1, CDKN2A, GPR88, FLI1, LRP2, FEV, ULBP2, VAT1L, MINAR1, GRIN2D, CYP24A1, ZDHHC22, ZNF512B, PRDM6, SRCIN1, RBP7, NGFR, ATP8A2, SLC4A11, SHE, COXFA4L2, HOXC8, ASCL1, TNFRSF11A, NKX3-2, DRD4, SYT6, ADRA1D, SHISA2, RPP25, EIF2B5, STMN2, ARHGEF1, CCNA1, NKX2-1, BARX1, HOXC6, PTGER3, SIX2, EBF1, COL27A1, FLT1, EVX2, COMP, LORICRIN, RNF39, SHMT2, EBF3, TDRD10, SNCB, PRPH, GATA4, MAFA, MATCAP1, DUSP9, BDNF, NEFH, FOXD1, NEURL1, TRIM72, ATP1A3, HOOK2, ELAVL3, WNT3A, SCN4B, MEIS1, ADRB1, POU4F1, PDGFRA, CPEB1, EBF4, PANK4, TMEM59L, NKD2, TBX15, OCA2, LRRC43, SV2B, NXPH4, KCNK3, HPSE2, NPR1, RORB, PTH1R, ZFP64, NPAS3, B3GNT4, SLC6A20, DPYSL5, GDF6, MSC, MSX1, DLX6, KCNK10, HBM, TCEA2, CRYBA2, HOXD12, SYT15, PDX1, FOXF2, B4GALNT1, CPLX1, BMP6, CITED1, C1QL4, CDC37, MYH11, TACR1, ADGRB1, ZFHX4, TLX2, BUB3, DUSP4, KREMEN2, GALR1, FOXC1, CPNE5, SFRP1, CYS1, LMO1, ATF3, GAD1, TLX1, CYP27B1, AATF, VGF, GRIK5, LRRC26, VWA5B2, NKX2-2, ALKAL2, NPM3, PSD, ATOH1, FIGLA, C2CD4B, ADCY5, TMEM151B, PAX2, NPTX1, BTN1A1, SP6, SLC6A4, ELMOD1, CAV3, PDE4C, MLXIPL, MEIS2, PAK6, PDE1C, SLC4A10, LRFN5, CNNM1, TUBB2B, RAPGEF4, RGMA, MAPT, SLC1A2, MT1M, HOXB2, CLIC6, STK3, VSX2, HOXA9, LEMD1, SHH, CALCA, OSR1, SLC9A2, WNT7B, FGF9, GPR12, NRARP, NOL3, ARID3A, ATP1B2, KCNK12, RTBDN, SSTR2, IRF4, NAE1, CNTFR, ITPKA, ALK, INHBB, DUOXA2, WNT2B, SLC32A1, ULBP1, PITX2, NR5A2, TMEFF2, SOX14, OTX1, FOXL2, HOXC11, ZNF511, NMU, KCTD8, HOXB9, PAX9, ZIC5, MYO3A, SHISA7, TRIM36, WNT3, EN2, PITPNM3, GFRA2, ISM2, PRKCG, SNTG2, TCF21, TP73, LRAT, AMN, FAM162B, PHOX2A, SYT10, HAND2, HRK, EHBP1, CBX2, DLL4, PTGDR, POLA1, ROR2, SLITRK5, GDNF, PVALB, TACSTD2, TOX2, PSMG4, SOX21, PPP2R2C, KLHL35, TMEM132B, RTN4RL2, NODAL, LGI3, GBX2, CA4, DLX3, KCNA1, LVRN, EFHD1, FOXC2, GJA3, WIF1, PAX5, COL25A1, MUC12, LEF1, IRX5, ZNF536, SLITRK3, F12, RELN, CALY, CBX8, STAC2, MCOLN2, EPOP, FOXF1, OSTM1, FOXD3, KCNK9, HOXD1, INSM1, SP8, FGF19, ATP6V1C2, NOC2L, CNIH3, RET, CCK, POU2F2, TAL1, VENTX, IGF2, WNT11, TLX3, KCNA2, RIPK3, POMC, PRDM13, OTOP2, CHRNA3, NEUROG2
Column: srep37393-s5.xlsx-All-Unnamed_45
Caption: Supplementary Table 6

Genes (377): SIX1, TBX15, KCNK9, PDE4C, TCF21, TMEM151B, FGF19, FOXL2, FLT3, MAFA, MYH11, ITPKA, MATCAP1, ARHGEF7, CAV3, CYP26A1, DMRT3, SLC4A11, SHE, ZIC5, CCNO, TRIM72, AMN, JPH4, POLA1, SLC9A2, NR5A2, WT1, PAQR4, SLC10A4, DPYSL5, NOTUM, FEV, C2CD4B, FAM163A, CNTFR, CHRNA3, MMP9, DLX6, CITED1, PDX1, DUSP9, DLX3, NPR1, HOXA3, MLXIPL, GRIN2A, CRYBA2, EN2, HOXC11, OXTR, TMEM59L, NKX2-3, PSMG4, FLT1, TLX1, LTBP4, POU3F3, GATA4, LEF1, SLC8A2, EIF2B5, ARHGEF1, BCL11B, GALR2, ARID3A, SLC26A4, FOXF1, GDPD5, BMP4, TWIST1, CACNA1E, CELF4, COL27A1, SHISA2, MSC, PCGF1, C1QL4, SLITRK5, CPLX1, PTGER3, SP8, ZDHHC22, F12, STAC2, DLX5, SHMT2, ADRA1D, HAND2, CNIH3, CBX4, RORB, FIP1L1, BLK, ICAM5, BDNF, GBX2, IRF4, HOXD12, SLITRK3, HSF4, CROCC, ZIC2, PROKR1, ULBP2, HOXD13, TLX3, OTOP2, CNGA3, BEND4, VAT1L, FAM181B, FOXP2, HLX, SHOX2, TACSTD2, CYP27B1, SCNN1G, ELAVL3, OSR1, CNR1, PDE1C, SOX9, GRIN3B, RPP25, NKX2-1, NOL3, GPR12, SSTR2, NPPC, CHD5, CBX8, NODAL, GRIN2D, DLL3, RAPGEF4, WNT3A, SLC35D3, PSD, GNAS, TAL1, NPTX1, ALKAL2, FLI1, CBX2, WNT16, DUSP4, FOXD3, KIFC2, MEIS2, DMRTA2, SLC6A4, LTK, ATP1B2, RSRC1, GSC, MEIS1, IRX5, SYT10, ELMOD1, TMEFF2, REEP1, GAD1, SLC1A2, FGF8, CDKN2A, SNTG2, ECE2, LEMD1, DNER, C14orf39, C1QL1, KISS1R, CALCA, ISM2, TAFA2, ISM1, INA, NEUROG2, CFAP92, ELFN2, SV2B, DUOXA2, HS6ST3, ONECUT2, FOXF2, COMP, WNT7B, NMU, HOXB9, SHISA7, WNT3, EBF4, PDGFRA, B3GNT4, OTX1, PHOX2A, ZFP64, NPAS3, CACNG4, HOXB13, WIF1, BMP3, PAX5, LGR5, TACR1, SIX2, LRP2, SLC4A10, NKD2, ZNF511, NAE1, PAQR5, CHRM4, KLHL35, PALM3, RPRM, KREMEN2, RGMA, FOXC1, PRDM12, PAX2, PLPP2, PTH1R, SHISA3, CHMP6, PRPH, HOXC8, GPR4, PRDM13, SP6, STK3, CALY, SLC6A20, GJA3, WNT11, LRAT, LRRC7, LRFN5, TBX3, ZBTB7C, NEFM, CASZ1, CPNE5, PITPNM3, KIT, AP1S1, ULBP1, TFAP2A, LVRN, BARX2, PTGDR, S1PR5, EVX1, HOXB8, GPR88, TROAP, BTN1A1, PITX1, HOXA9, HAND1, SNCB, CBLN1, DDN, RCN1, HOXB3, ATP6V1C2, MINAR1, CPEB1, BARX1, EBF1, CDH23, ROR2, RBM20, HPSE2, CLDN5, VGF, SLC17A7, SYT15, CA7, NXPH4, ALKAL1, HOXB6, DDX31, PRDM6, NTN1, KCTD8, FEZF1, GALR1, KCNA1, MNX1, SOX21, SFRP5, MCOLN2, NKX3-2, FAM162B, POU4F1, CYS1, TBX20, FOXQ1, RNF220, MSX1, POMC, CPXM1, CYP24A1, VENTX, EPHA6, NPM3, HRK, PRKCG, MSX2, FOXD1, SYPL2, PPP2R2C, CDC37, MT1M, NOC2L, DLL4, INHBB, PKMYT1, HOXD1, HOOK2, PROX1, FSTL4, SFTPC, GDNF, SIM2, KCNK3, RTN4RL2, ATP8A2, EVX2, PCP4L1, INS-IGF2, HOXC6, LBX2, LRRC43, TDRD10, FGF17, GRIK5, TP73, PAH, IGF2, GFRA2, PITX2, POU2F2, SCN4B, SP5, EFNA4-EFNA3, CA4, DRD4, GRM8, UNC5A, TNFRSF11A, DLX4, SLC30A3, SFRP1, WNT2B, APC2, SYT7, SOX14, FOXC2, TMEM132B, GARIN5B, BUB3, PAX9, OCA2, ABCB5, RNF39, MAPT, MEGF11, COXFA4L2, SYT6, ATF3, ADCY5, ZNF536, SHH, RELN
Column: srep37393-s5.xlsx-All-Unnamed_46
Caption: Supplementary Table 6

Genes (10): POU2F2, FLT3, PAX5, BLK, IL17REL, SHISA3, SLC1A2, BEND4, NPHS1, FLI1
Column: srep37393-s5.xlsx-All-Unnamed_48; srep37393-s5.xlsx-All-Unnamed_49
Caption: Supplementary Table 6

Genes (38): LHX4, PITPNM3, EXOC6, GATA6, WNT4, WNT1, NPR1, LRRC43, MCOLN2, HOXA3, NR2F2, NDRG4, ADCY5, BARX2, RTN4RL2, MYRIP, HOXA5, RIPK4, SYPL2, GPR158, REEP1, CERKL, SCRT1, ARHGEF7, MEIS2, LMX1B, OSR2, MYL3, SOX7, SCNN1G, ANAPC2, CYP27B1, PAH, FNDC1, ALX1, C14orf39, EBF4, TMEM151B
Column: srep37393-s5.xlsx-All-Unnamed_50
Caption: Supplementary Table 6

Paper: PMC5120258 (part 5 of 11)
